Gene lists read by software from the paper's tables and supplementary files (Rummagene). Names were converted to human gene symbols, whatever the organism studied; row order is not kept.

Genes (123): ACOX2, ADA2, ADAMDEC1, ADAMTS10, ADORA3, AIF1, ALOX5, ALOX5AP, ANXA1, AOAH, AOC1, APOL1, BASP1, BCL6, C3, CASS4, CCL2, CCL3, CD101, CD1C, CD52, CD84, CD86, CFP, CIITA, CLCN1, CLEC3B, CLEC4G, CX3CR1, CXCL16, CXCL8, CYBB, DAPP1, DDAH2, DDX60L, DHRS9, DNASE2, DUSP1, EGR1, EGR2, EGR3, EPHB3, FCGR2B, FCMR, FGD2, FGR, FILIP1L, FOS, FPR2, FSIP2, GHRL, GPBAR1, GPR18, H1-3, HCAR2, HLA-DQA1, HLA-DQB1, HLA-DRA, HLA-DRB1, HLA-DRB3, HLA-DRB5, ID1, IFI6, IGF1, IGSF6, IL1B, ITGAM, ITGAX, JAML, JUN, KCNMB1, KLF2, KLHL3, LGALS3BP, LILRA2, LILRA5, LSP1, MPZL2, NAIP, NLRC4, OAS1, PADI2, PAQR8, PATL2, PCP2, PDE4B, PHLDA1, PIGR, PILRA, PLAAT4, PLIN5, PLXDC2, PRAM1, PTAFR, PTPRO, RBM47, REPS2, RGS1, RGS2, RHOB, RNASE6, RSAD2, SAT1, SEMA6B, SERPINE1, SERPINF2, SIGLEC1, SLC18A1, SLC37A2, SLC4A4, SLC8A1, SLC9A7, SLPI, SPATC1, ST3GAL6, SULF2, TLR1, TLR6, TMEM156, TNNI2, TSC22D3, TSGA10IP, ZNF467
Column: cd-25-0674_supplementary_table_s6_supps6.xlsx-Supplementary_Table_S6-Unnamed_1

Paper: PMC12130795
